Paper: PMC8806327
Source: Rummagene, which extracts columns of genes from supplementary tables. Genes are given as human symbols even where the study used another organism, and not in the table's order.

Column: KBIE_12_1868119.nxml--ID
Caption: found in both tumor groups, as well as three downregulated genes (Figure 3 and **Table 1**)  The specific information of DEGsPARP1INHAIL31RAMMP9NKX2-3BMP4PRKCAIL34TGFB1CEBPACASP8FADDEIF2AK1CDC42ID2CD4TRIB1
Genes (17): BMP4 CASP8 CD4 CDC42 CEBPA EIF2AK1 FADD ID2 IL31RA IL34 INHA MMP9 NKX2-3 PARP1 PRKCA TGFB1 TRIB1
